Paper: PMC9263407
Gene lists read by software from the paper's tables and supplementary files (Rummagene). Names were converted to human gene symbols, whatever the organism studied; row order is not kept.

Column: main.nxml--Gene_Symbol
Caption: expression in AFB1-treated primary trophoblasts. The top predicted endogenous regulators of are shown in **Table 2**  Upstream analysis of aflatoxin B1 (AFB1) regulated genes. The top endogenous upstream regulators that were predicted to be activated or inhibited in response to AFB1 exposure in primary trophoblasts are shown. Z-scores ≥ 2 or ≤ 2 indicate that the upstream regulator was predicted to be activated or inhibited, respectively. The p-value calculated by a Fisher’s Exact Test was used to determine the significance of the overlap (p-value < 0.05 [i.e., −log10 ≥ 1.3] between the regulator and stretch-responsive genes. Only functional annotations that obtained a significant regulation Z-score (≥2) are presentedTFRCTP53FOXO4RUNX3IKZF1FOXO1IMLXIPLHIC1AGTARDHTAHRCrebHGFTCF4TEAD4CD24PGE2CRHFGF2LT3ARNTIL1BAURKEGFRIL13PPARALEPEGFE2VegfIL6PI3K (family)IL1TLR2MAP2K5ELL2FA
Genes (19): ACVR2A, ADAM12, AEN, CDKN1A, CSHL1, GADD45A, GH1, GPX1, HOPX, NECTIN3, PAPPA, PLAC1, POLR2A, RASA1, RPS19, RPS27L, SVEP1, TRAPPC2L, TRIAP1

Column: main.nxml--Upstream_Regulator
Genes (29): AGT, AHR, AR, ARNT, CD24, CRH, EGF, EGFR, ELL2, FGF2, FOXO1, FOXO4, HGF, HIC1, IKZF1, IL13, IL1A, IL1B, IL6, LEP, MAP2K5, MLXIPL, PPARA, RUNX3, TCF4, TEAD4, TFRC, TLR2, TP53

Column: mmc2.docx-0-Supplementary_Table_1_The_differentially_expressed_genes_1_5-fold_change_in_1_µM_aflatoxin_B1-treated_human_primary_trophoblast_cells_vs_control_cells
Caption: Supplementary data 2
Genes (153): ABHD5, ACTA2, ADAM12, ADHFE1, ADM, AEN, AFF1, AGAP1, ARL5A, ASAP1, ATF6, ATXN2, AZIN1, BBX, BPGM, BTG3, CAP2, CBLB, CCK, CDKN1A, CEP85, CGB1, CGB8, CHSY1, CLEC16A, CLIC4, CLIP1, COBLL1, COMMD1, CREB3L2, CRH, CSH1, CSH2, CSHL1, CUX1, CYP19A1, CYRIA, DAB2, DEPDC1B, DIP2B, DNAJB9, DPEP2, DYM, DYSF, EFHD1, EGFR, ENG, EPAS1, EPB41L3, ERV3-1, ESRRG, FNDC3B, FOS, FST, FSTL3, FTL, GADD45A, GH1, GMDS, GNPDA1, GPC3, GPX1, GRAMD2B, H2BC5, HMGCS1, HOPX, HPCAL1, HSD3B1, IER3, IFITM2, IFITM3, IGSF5, IMPA2, IMPDH2, INSIG1, IQGAP2, ISCU, KYNU, LCOR, LDLR, LEP, LGALS13, LIFR, LIMCH1, LPP, MAN1C1, MAOA, MARCKS, MCUB, NCOA3, NECTIN3, NIBAN2, NME1, NOS3, NPC2, NXF1, P3H2, PAM, PAPPA, PDK4, PEA15, PGF, PHLDA3, PHPT1, PHYHIPL, PLAC1, POLE4, POLR2A, PRKCZ, PSG1, PSG2, PSG3, RAB31, RAI14, RASA1, RBM47, RBMS1, RHOBTB3, RHOC, RPL24, RPS15, RPS19, RPS27L, RPS6KA5, RYBP, SCAP, SDC1, SERTAD1, SESN1, SLC2A1, SLC30A2, SLC43A2, SLC7A5, SND1, SNRPG, SPTLC3, ST3GAL1, SVEP1, TACC2, TAX1BP3, TCL1B, TFPI2, TGM2, TNS3, TOMM6, TREML2, TRIAP1, UBA52, UBE2E2, XPC, YBX3, ZNF91, ZSCAN4
